Paper: PMC8767690
Gene lists read by software from the paper's tables and supplementary files (Rummagene). Names were converted to human gene symbols, whatever the organism studied; row order is not kept.

Column: 13100_2021_260_MOESM2_ESM.xlsx-Sheet1-associated_gene; 13100_2021_260_MOESM2_ESM.xlsx-Sheet1-gene_id
Caption: recombination products devoid of coding sequences [2], rather than by their full-length proviral counterparts. LTR**1**  Additional file 2: Supplementary Table 1. List of identified LTR12C-initiated TcGTs across human embryonic development
Genes (149): BET1, YTHDF3, MRAP2, PCDH17, PRAMEF7, PDSS2, LTN1, DNAH12, NAALAD2, CHRAC1, CGREF1, ETV7, ACOT4, WSCD1, IRGM, NTRK2, ZFP90, CCDC178, TDRD15, ATP6V1H, RPS28, USP18, NR1H4, TRIP12, TENM1, RAE1, PRKCE, KIT, TBC1D12, TYW5, R3HCC1, SULF1, TP63, NPC1, PRPF39, MYOZ2, MYO18B, TNFRSF10B, GABRB3, SCIN, BASP1, FGD4, CDKL4, PRAMEF19, KCNH8, ZNF254, DENND3, SPZ1, NFU1, GBP5, ZNF605, VIPR2, ALOX15, MORF4L1, MED9, GPC6, MEAF6, FDFT1, VWF, PMM1, RPL3L, SPECC1, RFTN2, CES3, RDX, PLEKHA5, OR8A1, PDE1A, FAM174B, GBP2, EIF5A2, C1S, EMCN, CYP2J2, MTHFSD, LYPLA1, PSMG4, KCNAB1, CABYR, UTS2B, MGAT4C, SEMA4D, SGPL1, CADPS2, HSD17B4, BRCA1, KCNMB3, SCEL, PPP1R3A, UBL7, KCNN2, ACSBG1, OR8G5, CFAP20DC, MDGA2, HBG2, TMEM14C, TMOD1, KNTC1, ERGIC2, RNF34, CIMIP7, TRMT10B, AADAT, DYDC2, ZNF675, BNC2, LDAF1, GNG4, PIK3C2G, ABCA13, CNOT10, FMN1, FAM171A1, SH2D4B, ABCC1, SPMIP9, HSD17B11, PARP16, MAP3K7CL, ADGRV1, DNAH3, HYAL4, CDYL, STARD13, NUP42, PGPEP1L, METAP1, SLC36A1, ZGRF1, DDX11, TPST1, CCDC171, CPED1, ID1, KLRD1, GPX6, C9orf85, LGSN, WDR38, TCN2, ANKRD30A, ST8SIA1, SLC30A8, KLRF1, AK5, UBE2D2, MRPL11, TPH2
